Paper: PMC4279437
Source: Rummagene, which extracts columns of genes from supplementary tables. Genes are given as human symbols even where the study used another organism, and not in the table's order.

Column: ganc-05-393.nxml--Prey; ganc-05-393.pdf-4-Prey
Caption: which was demonstrated to be required for supracomplex assembly and activity under hyperthermic conditions [**1**]  Genetic interactors identified in yeast two-hybrid screens utilizing Rictor as baitDUSP 10CUL1PAK2AMOTL2mTORYBX1mLST8SIN1Hsp70BAT2ILKSGK1SSH1LProtor-1
Genes (9): AMOTL2, CUL1, ILK, MAPKAP1, PAK2, PRRC2A, SGK1, SSH1, YBX1
